Paper: PMC10609523
Gene lists read by software from the paper's tables and supplementary files (Rummagene). Names were converted to human gene symbols, whatever the organism studied; row order is not kept.

Column: nutrients-15-04324.nxml--Nutrigenetic_Diet
Genes (5): LIPC FABP2 LPL APOE CETP

Column: nutrients-15-04324.nxml--Standard_Diet
Genes (6): CETP LIPC FABP2 LPL PPARG APOA1
